Paper: PMC4702868
Source: Rummagene, which extracts columns of genes from supplementary tables. Genes are given as human symbols even where the study used another organism, and not in the table's order.

Column: gkv1228.nxml--Gene_Symbol
Caption: for neuropathic pain genes. (A) ROC curves for the neuropathic pain query set (Table **1**)  Genes implicated in neuropathic pain collected from the literatureDPYSL2KCNK3NRCAMANXA2PRKACAPRKCBSYN2TNRMSNNEDD4L
Genes (10): SCN3A, SPTBN4, SCN10A, SCN8A, SCN11A, ANK3, SCN2B, SCN3B, ACTG1, SCN1B

Column: gkv1228.nxml--Gene_Symbol_1
Genes (10): DPYSL2, NEDD4L, PRKACA, KCNK3, NRCAM, MSN, ANXA2, SYN2, PRKCB, TNR
